Paper: PMC11533248
Source: Rummagene, which extracts columns of genes from supplementary tables. Genes are given as human symbols even where the study used another organism, and not in the table's order.

Column: v1.xml-Table_1-Gene_alphabetically
Genes (18): AIFM1, DHTKD1, DNM1L, DYNC1H1, GDAP1, HK1, KIF1B, KIF5A, MFN2, MT-ATP6, NEFL, OPA1, OPA3, PDK3, SIGMAR1, SLC25A46, TUBB3, VAPB
